Paper: PMC9730256
Gene lists read by software from the paper's tables and supplementary files (Rummagene). Names were converted to human gene symbols, whatever the organism studied; row order is not kept.

Column: fcell-10-1073320.nxml--Protein_family
Caption: have a role in cutaneous wound healing and these belong to 11 protein families (**Table 1**)  Matricellular proteins classified by the protein family. Role in wound healing is shown, if known. For proteins with an unknown role in skin wound healing, at least one promoting/inducing function is listed, unless otherwise notedCCNCCN2CCN3CCN4CCN5CCN6THBSTHBS2THBS3THBS4THBS5TenascinTN-XTN-RTN-WFasciclinTGFBISPARCHevinSMOC1SMOC2FSTL1SPOCK1SPOCK2SPOCK3SIBLINGBSPDMP1DSPPMEPEGalectinGalectin-2Galectin-3Galectin-4Galectin-7Galectin-8Galectin-9Galectin-10Galectin-12Galectin-13Galectin-14R-spondinRSPO2RSPO3RSPO4FibulinFibulin 2Fibulin 3Fibulin 4Fibulin 5ENPPOLFMOLFM2OLFM3OLFM4ADGRL1ADGRL2ADGRL3MyocilinGliomedinOLFML1OLFML2AOLFML2BOLFML3
Genes (38): RSPO3, SMOC2, ADGRL3, SPOCK2, IBSP, THBS1, ADGRL1, THBS4, OLFM3, RSPO4, SPARC, TGFBI, CCN2, CCN4, OLFML2B, DSPP, TNXB, CCN5, THBS3, TNN, SPOCK3, THBS2, OLFML3, FSTL1, OLFML2A, SMOC1, OLFM4, TNR, OLFML1, OLFM2, DMP1, COMP, RSPO2, CCN3, MEPE, SPOCK1, ADGRL2, CCN6
